Source: Rummagene, which extracts columns of genes from supplementary tables. Genes are given as human symbols even where the study used another organism, and not in the table's order.

Genes (22): CKLF, C12orf57, CDK5RAP1, C9, MIEN1, CNOT11, C2, C7, C6, C3, CD82, PLAC8, SUPT20H, BBS9, POLR3G, C5, C4A, POLR3E, NUCLEOLIN, POLR3H, POLR3F, TBL1XR1
Column: RA-016-D5RA09180B-s001.pdf-0-Unnamed_0

Paper: PMC12887759
